Paper: PMC11145886
Source: Rummagene, which extracts columns of genes from supplementary tables. Genes are given as human symbols even where the study used another organism, and not in the table's order.

Column: 12014_2024_9487_MOESM2_ESM.xlsx-Sheet1-Gene_Name; 12014_2024_9487_MOESM3_ESM.xlsx-Supp_T2-Gene_Name
Genes (141): F10, VTN, APOC1, F2, APCS, C4A, C6, F9, SERPINA5, CFHR4, IGLL5, AGT, C4BPA, C1QB, SERPING1, ATRN, C8A, C1QC, C9, C8G, HPX, RBP4, PROS1, SERPIND1, FGG, AZGP1, A1BG, PLG, FETUB, HGFAC, ECM1, APOM, C3, CPB2, APOE, SERPINA2, SERPINC1, SELENOP, CD5L, LOC102724971, TUSC2, GSN, SERPINA6, C1R, SERPINA4, SERPINA1, TF, LBP, GPLD1, ORM1, FGA, FBLN1, SERPINF1, CLU, PZP, C1QA, CLEC3B, HRG, CPN1, HP, CST3, LUM, B2M, CFD, KLKB1, APOA1, TGFBI, HBB, MASP1, ALB, IGLL1, HPR, CD14, GC, ITIH3, APOB, LCAT, FGB, SAA4, SERPINA10, CFB, HBD, HBA1, SERPINA3, PLTP, APOA2, AFM, FCN3, BTD, C1S, PRSS1, AMBP, TTR, ITIH1, BCHE, KNG1, APOA4, F13A1, VWF, HABP2, APOC2, CFI, C4B, EFEMP1, C2, GPX3, MASP2, C4BPB, IGFALS, C7, C1RL, LRG1, SERPINA7, SERPINF2, LGALS3BP, F13B, FCGBP, C5, A2M, PRG4, ORM2, F11, LYZ, C8B, CP, APOD, APOH, CFH, PROC, F5, AHSG, FN1, PON1, APOC3, ITIH2, F12, ACTB, ITIH4, CPN2, JCHAIN, PGLYRP2
